Paper: PMC10540638
Gene lists read by software from the paper's tables and supplementary files (Rummagene). Names were converted to human gene symbols, whatever the organism studied; row order is not kept.

Column: fimmu-14-1238391.nxml--Cytokine
Caption: any of the four time points after vaccination (p < 0.01 or < 0.001, **Table 1**)  Cytokine levels in supernatants collected from recall-stimulated PBMCsBeforeIL-1βIL-2IL-4IL-5IL-6IL-7IL-8IL-10Il-12p70IL-13IL-17G-CSFGM-CSFIFN-γMCP-1MIP-1βTNF
Genes (10): IL7, TNF, IL13, IL4, IL10, CCL2, IL2, IL17A, IL6, IL5
